Paper: PMC8576943
Gene lists read by software from the paper's tables and supplementary files (Rummagene). Names were converted to human gene symbols, whatever the organism studied; row order is not kept.

Column: 13073_2021_975_MOESM2_ESM.xlsx-Table_S4-Validation-Unnamed_2
Caption: was performed on a Hiseq4000 instrument (Illumina) with 1% phiX (v3, Illumina) spike-in at **2**  Additional file 2:. Table S1. Table S1. List of purity- and ploidy status of the discovery cohort. Table S2. Sequencing statistics. Table S3. Primer sequences used for Sanger sequencing, pyrosequencing and ddPCR™. Table S4. Sanger sequencing, pyrosequencing and ddPCR™ were used to validate single nucleotide variations detected by whole-exome sequencing. Table S5. List of non-synonymous mutations found in the discovery cohort. Table S6. List of synonymous mutations found in the discovery cohort. Table S7. List of genes with non-synonymous mutations present in the primary tumor of case #5 and its lymph node metastases. Table S8. Distribution of the copy number variants (CNVs), i.e., homozygous or heterozygous deletion and amplification among the 48 tumor samples of the discovery cohort. Table S9. List of cancer cell fraction (CCF) non-synonymous mutations. Table S10. List of genes with ≥2 non-synonymous mutations per case. Table S11. Pathway analysis including copy number variation on the discovery cohort. Table S12. Multivariate analysis. Table S13. Comparison of the prevalence of the single nucleotide variations discovered in our test cohort with published data on gastric cancer [3, 5, 7, 56]. Table S14. List of genes with non-synonymous mutations present in ≥2 cases of the discovery cohort
Genes (26): AKT1, ARID1A, ARID1B, ASXL3, BRCA1, BRCA2, CDH1, CLOCK, CTNNB1, FLT4, IKBKB, IKZF3, KRAS, LRP1B, MAP2K4, MCM8, MLH1, MUTYH, PAX5, PIK3CA, POLE, PRRC2A, RNF43, SMAD4, TP53, TP53BP1

Column: 13073_2021_975_MOESM2_ESM.xlsx-Table_S7a-Primary-Unnamed_1
Genes (345): AAK1, ABCB9, ABCD4, ACLY, ADAMTS5, ADCY10, ADSS2, AHDC1, AK7, ALDH7A1, ALDOC, ANKRD18B, ANKRD36C, ANKS1A, AP2A1, AQR, ARHGEF35, ARL5A, ARMC3, ARMCX4, ASXL3, ATF5, AWAT1, B3GAT1, B3GNT6, BCAS1, BEND4, BHLHA15, BLMH, BNIP2, C19orf38, C1QTNF8, C2orf76, C4orf33, C6orf132, CADM3, CAMTA1, CASS4, CCDC60, CCNK, CCT3, CD101, CDC42EP1, CDH1, CEBPA, CEP126, CEP164, CFAP206, CFAP221, CGREF1, CLCN5, CLCN6, CLDN4, CLEC18C, CMTM4, CNTNAP3, COMMD5, CPAP, CPNE7, CPXM2, CRB1, CSMD1, CTBP1, CTTNBP2NL, CUL2, CXXC1, CYB5R3, CYLC2, CYP8B1, DAAM2, DDX49, DENND1C, DHRS2, DLL4, DMPK, DNAAF9, DNAJC11, DPYSL4, DRP2, DSCAML1, DUOX2, EFS, ELF4, EMC10, EP300, ESPN, EZR, FAM186A, FANCM, FBXL7, FBXW12, FCRL1, FER1L6, FEZF1, FILIP1L, FLRT2, FMN2, FNDC7, FOXO3, FPR2, FREM1, GALNT7, GAS2L2, GLIPR1, GLO1, GMPS, GNB2, GOLGA6L10, GOLGA6L2, GPANK1, GPR19, GPR82, GPS1, GRM5, GTF3C1, HCFC1, HDAC9, HELZ2, HERC1, HES7, HMX1, HNRNPL, HORMAD1, HOXB5, HSPA14, HTATSF1, HTT, ICAM4, IGBP1, IGDCC3, IGFN1, IKBKB, IKZF4, INTS6L, IP6K1, IRF2BPL, ITGA3, KAT6A, KCNG2, KCNG4, KCNV1, KDM3B, KDR, KLHDC7B, KLHL17, KRIT1, KRT76, LARGE2, LCA5, LCOR, LENG9, LIG4, LMOD1, LNP1, LRBA, LRRC37A3, LRRC55, LRRC71, LRRIQ1, LRRN4, MAP3K10, MAP3K3, MAP3K5, MAP7D3, MATN4, MBD6, MED24, MEGF8, MFSD1, MIP, MPDZ, MROH7, MRPL14, MTFMT, MTOR, MYH13, MYO1C, MYO9B, NANOGNB, NAT10, NAV3, NCAPG2, NCOR2, NFE2, NGFR, NID2, NME8, NOTCH3, NOTCH4, NPEPPS, NPIPB11, NSUN6, NT5C1A, NUCB2, OPN3, ORMDL1, PARD6G, PCDHGA1, PDGFRA, PDS5A, PDZD4, PDZD7, PHACTR4, PHLPP1, PIEZO1, PIWIL1, PLD4, PLRG1, PMFBP1, PNMA2, POLE, POLR1A, POLRMT, PPIP5K2, PPM1N, PPP2R3A, PPP4R2, PRR14, PRR14L, PRRC2A, PRRT4, PRSS55, PTPDC1, PTPN21, PTPRD, PTPRE, PTPRU, PXDN, RAB32, RAET1E, RAP1GAP, RASAL3, RBM41, RBM45, REPIN1, RGS11, RING1, RINL, RIPK2, RIPK4, RNF43, ROBO4, RSU1, RTKN2, SACK1B, SERPINB8, SETDB2, SFT2D1, SH3KBP1, SHANK3, SHROOM2, SHROOM3, SLC17A8, SLC45A3, SLC4A3, SLC6A12, SLCO6A1, SMUG1, SNED1, SOHLH1, SPATA31A1, SPATA31A5, SPATA31D1, SPIB, SPTBN4, SRCAP, SRPX, ST8SIA6, STOML1, SUGP2, SZT2, TAL2, TBC1D31, TBKBP1, TBL3, TBX3, TCHH, TCHHL1, THADA, THBS1, THEMIS, THG1L, THOC2, THSD7A, TIGAR, TMEM132B, TMEM63A, TMEM68, TMPRSS9, TNMD, TRA2A, TRAPPC14, TREML2, TRIM38, TRIM69, TRIM72, TRIP6, TRMT10C, TRPC5, TRPM3, TRPV5, TSR1, TTC12, TTC34, U2SURP, UBA3, UBE3B, UBR4, UBXN11, UPF3B, USP11, USP54, UTRN, UVRAG, VEZT, VGF, VTA1, VWA5B2, WASF3, WDFY4, WDR13, WDR33, WHR1, WIF1, WIPF3, WNK2, WNK3, WWC2, XIRP1, XPO6, ZBTB4, ZBTB7B, ZC3H18, ZCCHC7, ZFP64, ZFPM2, ZNF202, ZNF213, ZNF548, ZNF587, ZNF672, ZNF708, ZNF714, ZNF732, ZNF98

Column: 13073_2021_975_MOESM2_ESM.xlsx-Table_S7b-lymph_node-Unnamed_1
Genes (230): ABCC3, ABCD4, ACLY, ADSS2, AGFG1, AK7, ALDH7A1, ANGPTL6, ANKRD18B, ANKRD34C, ANKRD36C, ARHGEF35, ARL5A, ARMC3, ARMCX2, ARMCX4, ASXL3, ATP13A1, ATRN, B3GAT1, B3GNT6, BCAS1, BICRA, BIRC6, BLMH, BSN, C19orf38, C4orf33, C6orf132, CARMIL2, CASS4, CCDC60, CCNK, CDAN1, CDC42EP1, CDH1, CEACAM7, CEP164, CFAP206, CFAP221, CLEC18C, CMTM4, CNTNAP3, CPAP, CPNE7, CPXM2, CRB1, CYB5R3, CYLC2, DDX49, DEF8, DENND1C, DLL4, DNAAF9, DUOX2, EFHC2, EGR3, EMC10, ENTPD7, ERF, ESPN, ESRRA, FAM186A, FANCM, FBXL7, FCRL1, FILIP1L, FNDC7, FOXN3, FSTL4, GLO1, GMPS, GNB2, GOLGA6L2, GPANK1, GPR19, GPR82, GRM3, GTF3C1, HELZ2, HERC1, HIRA, HORMAD1, HSPA14, HTATSF1, HTT, ICAM4, IGBP1, IGDCC3, IKBKB, IL11, IRF2BPL, ITSN2, KAT6A, KCNG2, KDR, KIFC1, KRIT1, LCA5, LCE1F, LCOR, LLGL2, LMOD1, LNP1, LRBA, LRRC37A3, LRRC55, LRRIQ1, MAP3K5, MAP7D3, MAPK4, MBD6, METTL22, MFSD1, MPDZ, MTA1, MTFMT, MYH13, MYO1C, NANOGNB, NAT10, NAV3, NCAPG2, NME8, NOTCH4, NSUN4, NSUN6, NUCB2, PCDHGA1, PDE1C, PDGFRA, PDS5A, PDZD7, PHLPP1, PIWIL1, PKHD1L1, PLAGL2, PLAT, PLRG1, PNPLA5, POFUT4, POLRMT, POTEM, PPFIA2, PPIP5K2, PPP2R3A, PPP4R2, PRLHR, PRRC2A, PRSS55, PTPDC1, PTPN21, PTPRE, PXDN, RAB32, RAET1E, RAP1GAP, RASAL3, RBM45, REPIN1, RIF1, RING1, RINL, RIPK4, RNF169, RSU1, RUSC2, SACK1B, SERPINB8, SETDB2, SFT2D1, SHROOM3, SLC12A7, SLC17A8, SLC19A1, SLC34A1, SLC4A3, SLC6A9, SMUG1, SOX18, SPATA31A5, SPATA31D1, SPSB1, SRCAP, ST3GAL2, SZT2, TBC1D31, TBKBP1, TBX3, TCEAL8, TCHH, TCHHL1, THADA, THBS1, THEMIS, THOC2, TIGAR, TMEM68, TRA2A, TRMT10C, TTC12, U2SURP, UBA3, UBE3B, UBR2, UPF3B, USP11, USP54, UTRN, UVRAG, VEZT, VWA5B2, WASF3, WHR1, WIF1, WIPF3, WNK3, XIRP1, XPO6, ZBTB4, ZC3H12B, ZC3H18, ZCCHC7, ZFP64, ZFPM2, ZNF587, ZNF607, ZNF714, ZNF732, ZNF98

Column: 13073_2021_975_MOESM2_ESM.xlsx-Table_S7c-Differences-Unnamed_1
Genes (227): AAK1, ABCB9, ABCC3, ADAMTS5, ADCY10, AGFG1, AHDC1, ALDOC, ANGPTL6, ANKRD34C, ANKS1A, AP2A1, AQR, ARMCX2, ATF5, ATP13A1, ATRN, AWAT1, BEND4, BHLHA15, BICRA, BIRC6, BNIP2, BSN, C1QTNF8, C2orf76, CADM3, CAMTA1, CARMIL2, CCT3, CD101, CDAN1, CEACAM7, CEBPA, CEP126, CGREF1, CLCN5, CLCN6, CLDN4, COMMD5, CRB1, CSMD1, CTBP1, CTTNBP2NL, CUL2, CXXC1, CYP8B1, DAAM2, DEF8, DHRS2, DMPK, DNAJC11, DPYSL4, DRP2, DSCAML1, EFHC2, EFS, EGR3, ELF4, ENTPD7, EP300, ERF, ESRRA, EZR, FBXW12, FER1L6, FEZF1, FLRT2, FMN2, FOXN3, FOXO3, FPR2, FREM1, FSTL4, GALNT7, GAS2L2, GLIPR1, GMPS, GOLGA6L10, GPS1, GRM3, GRM5, HCFC1, HDAC9, HES7, HIRA, HMX1, HNRNPL, HOXB5, IGFN1, IKZF4, IL11, INTS6L, IP6K1, ITGA3, ITSN2, KCNG4, KCNV1, KDM3B, KIFC1, KLHDC7B, KLHL17, KRT76, LARGE2, LCE1F, LENG9, LIG4, LLGL2, LRRC71, LRRN4, MAP3K10, MAP3K3, MAPK4, MATN4, MED24, MEGF8, METTL22, MIP, MROH7, MRPL14, MTA1, MTOR, MYO9B, NCOR2, NFE2, NGFR, NID2, NOTCH3, NPEPPS, NPIPB11, NSUN4, NT5C1A, OPN3, ORMDL1, PARD6G, PDE1C, PDZD4, PHACTR4, PIEZO1, PKHD1L1, PLAGL2, PLAT, PLD4, PMFBP1, PNMA2, PNPLA5, POFUT4, POLE, POLR1A, POTEM, PPFIA2, PPM1N, PRLHR, PRR14, PRR14L, PRRT4, PTPRD, PTPRU, RBM41, RGS11, RIF1, RIPK2, RNF169, RNF43, ROBO4, RTKN2, RUSC2, SH3KBP1, SHANK3, SHROOM2, SLC12A7, SLC19A1, SLC34A1, SLC45A3, SLC6A12, SLC6A9, SLCO6A1, SNED1, SOHLH1, SOX18, SPATA31A1, SPIB, SPSB1, SPTBN4, SRPX, ST3GAL2, ST8SIA6, STOML1, SUGP2, TAL2, TBL3, TCEAL8, THG1L, THSD7A, TMEM132B, TMEM63A, TMPRSS9, TNMD, TRAPPC14, TREML2, TRIM38, TRIM69, TRIM72, TRIP6, TRPC5, TRPM3, TRPV5, TSR1, TTC34, UBR2, UBR4, UBXN11, VGF, VTA1, WDFY4, WDR13, WDR33, WNK2, XIRP1, ZBTB7B, ZC3H12B, ZNF202, ZNF213, ZNF548, ZNF607, ZNF672, ZNF708

Column: 13073_2021_975_MOESM2_ESM.xlsx-Table_S10-multiple_mutation-Unnamed_1
Genes (367): ABCB6, ABCC5, ACACA, ACACB, ADAMTS18, ADARB2, ADCY2, ADGRL1, ADRA1B, AFF1, AGGF1, AGO2, ALCAM, ALS2, ANKRD36C, AP2A2, ARAP3, ARHGAP23, ARHGAP39, ASAP2, ASXL3, ATAD2, ATM, ATP2A1, AXIN2, B3GALNT1, B4GALNT4, BAIAP2L2, BAZ2A, BCAN, BICRA, BIRC6, BPTF, BRCA2, CACNA1A, CACNA1D, CACNB2, CAPN12, CBX2, CCNA2, CDH23, CDH4, CDHR3, CEP152, CEP295, CFAP65, CHD7, CIC, CLASP1, CLMN, CNST, CNTLN, COL20A1, COL4A1, COL6A5, CPSF1, CPSF2, CPT1B, CSMD2, CTSV, CUL1, CYP1A2, DAAM2, DCAF12L2, DCHS1, DENND1C, DHX36, DISC1, DLEC1, DMBT1, DMPK, DNAH1, DNAH10, DNAH6, DNAH7, DNAI4, DOCK3, DOP1A, DOT1L, DPYSL3, DSC1, DYNC1I2, EHBP1L1, EIF4G1, EIF4G3, ELFN2, EMC10, EP400, EPB41L3, EPHA1, F8, FAH, FAM20A, FAM90A1, FASTKD3, FBRS, FER1L6, FGD5, FIGNL1, FIZ1, FLNB, FLNC, FN1, FNIP2, FOXF1, FRAS1, FRY, FSIP2, FXR2, GABRR2, GALC, GARIN3, GCC2, GHSR, GIGYF1, GLB1L2, GLI2, GNPTAB, GOLGA6L2, GRID2, GRIN1, GSX2, GTF3C1, HAVCR1, HCAR1, HCFC1, HDAC6, HELZ2, HERC1, HHIP, HIC1, HIPK1, HIVEP2, HK2, HMCN1, HNF1A, HNRNPUL2, HTT, IGFBP4, IGLL5, IPO9, IQGAP2, IRAG1, JMJD1C, KANSL1, KDM6B, KIF21B, KIF24, KMT2B, KMT2D, KNOP1, KRAS, KRTAP4-7, KSR1, LAMA1, LAMA2, LGR5, LIPE, LMO7, LMTK2, LOXL3, LRBA, LRP1, LRP1B, LTN1, LZTS2, MAB21L4, MAGI2, MAP3K11, MAP3K4, MAP7D3, MAST3, MBD6, MDC1, MDGA2, MELTF, METTL23, MIDEAS, MIS18BP1, MNS1, MRTFB, MYH14, MYH2, MYH4, MYO10, MYO16, MYO3B, MYO9A, MYO9B, NALCN, NANOGNB, NAV3, NBEAL1, NEURL4, NF1, NFATC1, NKD1, NLK, NLRC4, NLRP3, NOX1, NPEPPS, NRP2, NRXN3, NSD1, NSD2, NUTM2F, OCA2, OGFR, OR52B6, OTUD7A, OXTR, PBRM1, PCDH1, PCDH19, PCDH7, PCDHA3, PCDHA5, PCDHB1, PCDHGB2, PCF11, PCLO, PCOLCE, PDE3B, PER3, PHF2, PHLPP1, PIGQ, PIK3CA, PLEKHH3, PLPPR3, PLXNA3, POLE, POLQ, POTEE, PPP2R2A, PPP4R2, PPRC1, PQBP1, PROB1, PRR14L, PRSS8, PTPN13, PTPN23, PTPRCAP, PTPRZ1, PXDN, RABEP1, RAD50, RASAL3, RBBP8, RBSN, RGMA, RGS12, RGS22, RIF1, RNF213, RNF43, RPS6KA4, RREB1, RYR3, S100Z, SACS, SAFB2, SBSN, SCAF4, SCN9A, SCNN1G, SDK1, SEC24D, SEC62, SEMA5B, SEZ6L, SH2B3, SHANK1, SHROOM2, SLC13A5, SLC16A1, SLC16A4, SLC20A1, SLC23A2, SLC34A1, SLC35G6, SLC4A11, SLC66A2, SLC6A1, SLC6A7, SLITRK1, SLTM, SMAD4, SMARCA4, SMOX, SPATA31A1, SPG7, SPTA1, SPTB, SPTBN2, SPTBN4, SRBD1, SRCAP, SRRM2, STAT5A, STAU2, SUPT16H, SUSD1, SV2B, SWAP70, TAF1L, TCL1B, TEAD2, TMEM62, TMEM9B, TNRC18, TNS3, TP53, TPO, TRIO, TTLL10, TUBGCP6, TULP4, TXNDC2, UBR1, UMOD, UPF3A, USP54, VCAN, VEPH1, VPS13A, VPS13B, WDFY3, WDR17, WDR49, WDR86, WDR87, WNK2, WNK3, ZBTB2, ZC3H11D, ZC3H18, ZC3H6, ZFHX3, ZFHX4, ZMYM4, ZMYM6, ZMYND8, ZNF107, ZNF180, ZNF292, ZNF407, ZNF417, ZNF423, ZNF440, ZNF467, ZNF493, ZNF546, ZNF574, ZNF587, ZNF638, ZNF654, ZNF703, ZNF716, ZNF821, ZNF827, ZNF831, ZNF865, ZSCAN18, ZSWIM8

Column: 13073_2021_975_MOESM2_ESM.xlsx-Table_S11-Pathways-Table_S11_Pathway_analysis_including_copy_number_variation_on_the_discovery_cohort
Genes (71): ACVR2A, ACVR2B, ARID1A, ARID1B, BMP1, BMP4, BMPR2, BOC, CDH1, CTNNB1, DCHS1, DHH, DLL4, ELF3, ELF4, FAT1, FAT3, FAT4, FRMD4A, FRMPD1, FRMPD3, FZD10, GDF10, GDF6, GDF7, GLI1, GLI2, HHIP, JAK1, JAK2, LATS1, LATS2, LGR5, LGR6, LRP5, LRP8, NOTCH2, NOTCH3, NOTCH4, PTCHD1, PTCHD4, RNF43, RNF6, SMAD2, SMAD4, SMARCA2, SMARCA4, SMARCA5, SMARCAL1, SMARCB1, SMARCC1, SMARCC2, SMARCD2, SMARCD3, SMARCE1, STAT2, STAT5A, STAT5B, STAT6, TEAD2, TEAD3, TGFBRAP1, TP53, WNT10A, WNT10B, WNT3, WNT5A, WNT5B, WWC1, WWC2, WWC3

Column: 13073_2021_975_MOESM2_ESM.xlsx-Table_S14_two_and_more-Table_S14_List_of_genes_with_non-synonymous_mutations_present_in_2_cases_of_the_discovery_cohort
Genes (130): ABCA10, AFF1, AGBL1, ANK1, ANKRD36C, AOC2, ARV1, ASTE1, ASXL3, ATF5, B3GNT6, BCAN, BEND5, BICRA, BNC2, CACNG8, CCDC93, CDO1, CEP290, CEP295, CHD8, CLOCK, CNTNAP3B, CPSF1, CPSF2, CPXM2, DNAH7, EFCAB6, EMC10, ESPN, FAM186A, FAM90A1, FN1, FREM2, GALC, GOLGA6L2, HELZ2, HERC1, HIF3A, HMCN1, HMX3, HORMAD1, IGSF1, IL7R, IRF2BPL, ITLN1, KDM6B, KIF17, KIF21B, KMT2B, KNOP1, KSR1, LAMA2, LMOD2, LMTK3, LNP1, LRRC55, LRRK2, MBD6, MCHR2, MIDEAS, MPDZ, MXRA5, MYH2, MYO16, NALCN, NAV3, NCKIPSD, NCOA6, NLRP3, NOMO2, NSD1, PCDHB4, PCLO, PDE4D, PFN4, PHLPP1, PLCXD3, PLIN4, PLXNB2, PPP2R3B, PPRC1, PRORP, RAPH1, RBM43, RBM5, RGS22, RNF43, RYR2, RYR3, SBNO1, SCAF1, SCAF4, SCARF2, SEC63, SETD1B, SHANK1, SIK3, SKIC2, SLC4A1, SLTM, SMARCA4, SMPD1, SWAP70, SYCP2, TBKBP1, TCHH, TCHHL1, TET2, TFAM, TIGAR, TP53, TRMT10C, TRPM3, TRRAP, TTC28, TUBGCP5, UGDH, UTP20, VPS13B, VWA3A, WIPF3, XCR1, XIRP1, XPO5, YIPF2, ZFHX4, ZNF233, ZNF714, ZNF831
